Source: Rummagene, which extracts columns of genes from supplementary tables. Genes are given as human symbols even where the study used another organism, and not in the table's order.

Genes (180): ADAMTSL3, ADD1, AGER, AIF1, AKT1, AMACR, ANK3, APOE, APOM, ARHGAP4, ASAH1, ATP2A2, AVPR2, BMAL1, BMP7, BRD1, BTG1, CACNA1C, CACNB2, CASZ1, CCL22, CD14, CD34, CD46, CDH13, CHEK1, CHRM4, CHRNA3, CHRNA5, CHRNA7, CHRNB4, CLCN3, CLIC1, CLU, CMYA5, CNKSR2, CNNM2, CNTN4, COMT, CRP, CTNNA1, CTNND1, CXCL12, CYP17A1, DAO, DGKZ, DISC1, DLG1, DLG2, DLG4, DOC2A, DOCK4, DPP4, DRD1, DRD2, DRD3, DRD4, DTNBP1, EGF, EGR1, EHMT1, EI24, EP300, EPHX2, ERBB4, ERCC4, FES, FEZ1, FGFR1, FLII, FLNA, FMR1, FURIN, GABRB2, GAD1, GCA, GNAL, GNL3, GRIA1, GRIK3, GRIK4, GRIN2A, GRIN2B, GRM3, HBEGF, HCFC1, HCN1, HP, HSPD1, HTR2A, HTR3B, IK, IL18, IL1B, IMMP2L, IRAK1, ITIH4, KCNV1, L1CAM, LASP1, LCAT, LRP1, LSM1, MAPK11, MAPK3, MCL1, MDK, MECP2, MEF2C, MLC1, MMP16, MSH6, MTHFR, MYO1A, NISCH, NMUR2, NOTCH4, NPAS3, NRG1, NRGN, NRXN1, NUCB2, OPCML, PAK6, PAM, PARD3, PDC, PIK3C2A, PJA2, PKNOX2, PLA2G15, PLCB2, PLXNA2, PPARGC1A, PPP3CC, PRKCD, PRKD1, PRMT1, PRODH, PTGIS, PTGS2, PTN, RAD51, RANGAP1, RELN, RGS4, RGS6, RIMS1, RPGRIP1L, RRAS, RTN4R, SEMA3D, SERPING1, SETD1A, SHANK3, SIGMAR1, SLC12A4, SLC18A1, SLC1A1, SLC6A4, SOX2, SREBF1, SREBF2, SRR, STAR, STAT6, STON2, SV2B, TAOK2, TAP1, TCF4, TENM3, TIE1, TNF, TNXB, TPH1, TPR, VIPR2, VRK2, ZEB2
Column: 13578_2019_352_MOESM1_ESM.xlsx-human_cortex-Unnamed_1; 13578_2019_352_MOESM1_ESM.xlsx-mouse_cortex-Unnamed_1
Caption: matched brain regions in human versus mouse. We focused on the primary visual cortex (V**1**)  Additional file 1: Table S1. The number of SRG-positive and SRG-negative cells in the population of glutamatergic neuron, GABAergic neuron and non-neuronal cell

Genes (179): ADAMTSL3, ADD1, AGER, AIF1, AKT1, AMACR, ANK3, APOE, APOM, ARHGAP4, ASAH1, ATP2A2, AVPR2, BMAL1, BMP7, BRD1, BTG1, CACNA1C, CACNB2, CCL22, CD14, CD34, CD46, CDH13, CHEK1, CHRM4, CHRNA3, CHRNA5, CHRNA7, CHRNB4, CLCN3, CLIC1, CLU, CMYA5, CNKSR2, CNNM2, CNTN4, COMT, CRP, CTNNA1, CTNND1, CXCL12, CYP17A1, DAO, DGKZ, DISC1, DLG1, DLG2, DLG4, DOC2A, DOCK4, DPP4, DRD1, DRD2, DRD3, DRD4, DTNBP1, EGF, EGR1, EHMT1, EI24, EP300, EPHX2, ERBB4, ERCC4, FES, FEZ1, FGFR1, FLII, FLNA, FMR1, FURIN, GABRB2, GAD1, GCA, GNAL, GNL3, GRIA1, GRIK3, GRIK4, GRIN2A, GRIN2B, GRM3, HBEGF, HCFC1, HCN1, HP, HSPD1, HTR2A, HTR3B, IK, IL18, IL1B, IMMP2L, IRAK1, ITIH4, KCNV1, L1CAM, LASP1, LCAT, LRP1, LSM1, MAPK11, MAPK3, MCL1, MDK, MECP2, MEF2C, MLC1, MMP16, MSH6, MTHFR, MYO1A, NISCH, NMUR2, NOTCH4, NPAS3, NRG1, NRGN, NRXN1, NUCB2, OPCML, PAK6, PAM, PARD3, PDC, PIK3C2A, PJA2, PKNOX2, PLA2G15, PLCB2, PLXNA2, PPARGC1A, PPP3CC, PRKCD, PRKD1, PRMT1, PRODH, PTGIS, PTGS2, PTN, RAD51, RANGAP1, RELN, RGS4, RGS6, RIMS1, RPGRIP1L, RRAS, RTN4R, SEMA3D, SERPING1, SETD1A, SHANK3, SIGMAR1, SLC12A4, SLC18A1, SLC1A1, SLC6A4, SOX2, SREBF1, SREBF2, SRR, STAR, STAT6, STON2, SV2B, TAOK2, TAP1, TCF4, TENM3, TIE1, TNF, TNXB, TPH1, TPR, VIPR2, VRK2, ZEB2
Column: 13578_2019_352_MOESM4_ESM.xlsx-Table_4-SRG; 13578_2019_352_MOESM5_ESM.xlsx-Table_5-SRG; 13578_2019_352_MOESM2_ESM.xlsx-Table_2-SRG; 13578_2019_352_MOESM3_ESM.xlsx-Table_3-SRG
Caption: determined by the ratio of SRG-positive GABAergic neurons to total GABAergic neurons (Additional file **4**)  Additional file 4: Table S4. The ratio of SRG-positive GABAergic neurons to total GABAergic neurons in human versus mouse V1 cortex. The κ2 and p value were shown for each SRG. The red color indicates significant difference between human and mouse

Paper: PMC6829839
